Paper: PMC13697007
Source: Rummagene, which extracts columns of genes from supplementary tables. Genes are given as human symbols even where the study used another organism, and not in the table's order.

Column: v1.xml-Table_1-Category
Genes (20): EZH2 HDAC10 HDAC2 HDAC3 HDAC4 HDAC5 HDAC6 HDAC8 HDAC9 JMJD6 KDM3A KDM3B KDM4C KDM6B KDM7A KMT2A SETD7 SIRT1 SIRT2 SMYD3
